Paper: PMC9859551
Source: Rummagene, which extracts columns of genes from supplementary tables. Genes are given as human symbols even where the study used another organism, and not in the table's order.

Column: genes-14-00143.nxml--Protein
Caption: including METTL5, FTO, ALKBH5, YTHDF2, YTHDF3, IGF2BP2, and FMR1. The results are shown in **Table 3**  Molecular interactions between melatonin and m6A modified different expression regulatorsMETTL5FTOALKBH5YTHDF3YTHDF2IGF2BP2FMR1
Genes (7): ALKBH5, FMR1, FTO, IGF2BP2, METTL5, YTHDF2, YTHDF3
